Gene lists read by software from the paper's tables and supplementary files (Rummagene). Names were converted to human gene symbols, whatever the organism studied; row order is not kept.

Genes (12): FGF13, SLIT3, VPS26C, CREBBP, MYT1L, PTEN, SFI1, TEAD1, NFIB, ATXN2, TGIF2, ITGBL1
Column: 2051-5960-1-35-S5.PDF-0-ANKRD5
Caption: tumours and normal cerebellum was also possible (using data from Cho, Tsherniak et al. [3**5**)  Additional file 5: Table S3Gene Expression in tumours versus normal cerebellum. Comparisons are shown between all tumours and normal cerebellum (left) and between SHH subgroup tumours only and normal cerebellum (right), using data from Cho, Tsherniak et al. [35]. Genes and associated Affymetrix probe IDs are shown. AveExpr - mean log2 expression levels, t – t test statistic, P.Value – Raw p-value, adj.P.Val – p-value adjusted for multiple tests  Click here for file

Genes (17): NFIB, SLIT3, TMEM45B, SFI1, ADCY5, TGIF2, CREBBP, NFIA, MYT1L, VPS26C, TEAD1, ATXN2, FGF13, ITGBL1, ANKEF1, PTEN, L3MBTL4
Column: 2051-5960-1-35.pdf-4-Unnamed_0

Paper: PMC3893591
